Gene lists read by software from the paper's tables and supplementary files (Rummagene). Names were converted to human gene symbols, whatever the organism studied; row order is not kept.

Genes (7): SLC18B1, CCAR1, C1QTNF1, RBMXL1, DOK3, HS3ST2, ATP6V0D1
Column: 12935_2020_Article_1352.nxml--Symbol
Caption: differences in the final prognoses. Sixty-five significant genes were obtained of which the top **2**  Information for seven-gene signature screened by LASSO Cox regressionSLC18B1RBMXL1C1QTNF1DOK3CCAR1HS3ST2ATP6V0D1

Paper: PMC7310058
